Paper: PMC10927458
Gene lists read by software from the paper's tables and supplementary files (Rummagene). Names were converted to human gene symbols, whatever the organism studied; row order is not kept.

Column: mmc13.docx-0-Primer_Name
Genes (12): COL27A1, ALOX12, TNC, CXCL2, GAPDH, COL6A3, CCL2, COL3A1, IL1R1, CXCL1, EHHADH, COL1A1
